Paper: PMC8977335
Source: Rummagene, which extracts columns of genes from supplementary tables. Genes are given as human symbols even where the study used another organism, and not in the table's order.

Column: JO2022-9465124.nxml--Gene
Caption: were run in triplicate. The sequences of the primers for genes are shown in **Table 1**  The sequences of the primers for genesAKT1ARBADBAXBCL2BCL2L1CASP3CASP8CASP9CDKN1ACTNNB1E2F1E2F2FASLGGSK3BHIF1AJUNMAPK8MDM2MMP9NKX3-1PPARDPRKCAPTENPTGS2RAF1TGFB1TP53RELARB1GAPDH
Genes (31): AKT1, AR, BAD, BAX, BCL2, BCL2L1, CASP3, CASP8, CASP9, CDKN1A, CTNNB1, E2F1, E2F2, FASLG, GAPDH, GSK3B, HIF1A, JUN, MAPK8, MDM2, MMP9, NKX3-1, PPARD, PRKCA, PTEN, PTGS2, RAF1, RB1, RELA, TGFB1, TP53
